Paper: PMC11949975
Gene lists read by software from the paper's tables and supplementary files (Rummagene). Names were converted to human gene symbols, whatever the organism studied; row order is not kept.

Column: DataSheet1.docx-0-Primers
Genes (5): GAPDH IL6 AKT1 NFE2L2 EPHA2
